Paper: PMC10277615
Source: Rummagene, which extracts columns of genes from supplementary tables. Genes are given as human symbols even where the study used another organism, and not in the table's order.

Column: Image_1.pdf-0-OGG1
Caption: that 78 of 1078 PCD-related genes were markedly correlated with OV patients’ prognosis ( **Supplementary Figure S1**)  PCD-related genes affecting the prognosis of OV  Click here for additional data file
Genes (74): MUL1, IFNG, CD27, IFI27L1, TIMP3, PTPN2, IDUA, IFI27, PIK3CD, UNC5B, MTCL2, ATP6V1B2, HGF, CAAP1, NBN, CX3CR1, PTGIS, CLEC16A, SEC22B, SIRT2, CASP2, IFNB1, EPHA2, NLE1, ELANE, STAT5A, CLTCL1, AP1S2, ATP6V1G2, LRSAM1, BLOC1S1, ATG7, JMY, SLC11A1, TRAF7, STAT4, FOXO1, ACSF2, PPP1R15A, GLUD1, AIM2, CEBPB, PLEKHF1, DDIT4, CDIP1, LEPR, BCL2L14, STK3, LAMP3, SNAI1, UBB, FADD, ALOX12, ADORA1, WDR81, TRIM38, BBC3, SLC7A11, LPCAT3, NGFR, CD5, IFI27L2, HTR2B, SVIP, STAT1, RB1, HERC1, FOXK1, GZMB, USP28, ZBP1, TPT1, LAMTOR5, SNCA
